Paper: PMC5762365 (part 9 of 13)
Gene lists read by software from the paper's tables and supplementary files (Rummagene). Names were converted to human gene symbols, whatever the organism studied; row order is not kept.

Column: oncotarget-08-111866-s003.xlsx-sk_liver_cancer-ID
Caption: (cancer over primary) which are involved in cancer and invasiveness and reverses these differences (**Supplementary Table 6**)
Genes (2206): AARS1, AARS2, ABCA3, ABCA5, ABCB6, ABHD16A, ABHD8, ABI2, ABI3BP, ABL2, ACAA1, ACAA2, ACAP1, ACBD5, ACCS, ACOX1, ACSM3, ACTN4, ACTR3, ACTR5, ADAM17, ADAMTS1, ADAMTS10, ADAMTS6, ADCY3, ADD2, ADGRE1, ADGRE5, ADGRG1, ADGRL2, ADM, ADNP, ADNP2, ADPRHL1, ADRA2C, ADRB2, AEBP2, AFAP1, AFAP1L2, AFDN, AFF3, AFF4, AFG2A, AFG2B, AFMID, AFP, AFTPH, AGAP1, AGAP3, AGBL2, AGER, AGFG1, AGO1, AGPAT2, AGPS, AGTPBP1, AGTR1, AHCYL1, AHNAK, AHNAK2, AHRR, AIFM1, AIFM2, AJAP1, AKAP8, AKR1B1, AKT1S1, AKT3, ALAD, ALB, ALCAM, ALDH18A1, ALDH3A2, ALG10, ALG10B, ALPK1, ALPL, ALS2CL, AMFR, AMMECR1, AMN1, AMOTL2, ANAPC13, ANAPC2, ANK1, ANKRD1, ANKRD13C, ANKRD28, ANKRD44, ANKRD50, ANKRD55, ANKRD6, ANLN, ANO10, ANO4, ANPEP, ANTXR1, ANTXR2, ANXA1, ANXA5, AP1B1, AP1S1, AP3B1, AP3M2, AP3S1, AP4M1, APBB1IP, APOA2, APOBEC3B, APOBEC3D, APOBEC3G, APOE, APPL1, AQR, ARF4, ARFGAP3, ARFIP2, ARHGAP10, ARHGAP11A, ARHGAP12, ARHGAP19, ARHGAP21, ARHGAP22, ARHGAP24, ARHGAP32, ARHGAP33, ARHGAP35, ARHGAP5, ARHGDIB, ARHGEF10L, ARHGEF19, ARHGEF39, ARHGEF40, ARHGEF9, ARID1A, ARID2, ARL13B, ARL2, ARL4C, ARL5B, ARMC10, ARMC9, ARMCX1, ARMCX2, ARPC2, ARRB1, ARRDC3, ARV1, ASAH1, ASB9, ASPSCR1, ASXL1, ATAD3B, ATAD5, ATF2, ATF3, ATF6, ATF6B, ATG13, ATG2B, ATG4C, ATG7, ATL2, ATL3, ATP11B, ATP2A2, ATP2B1, ATP6AP1, ATP6V0A2, ATP6V1E1, ATP8B3, ATR, ATRIP, ATRX, ATXN2, ATXN2L, ATXN7L3, AXL, AZIN1, B2M, B3GALNT1, B3GALT6, B3GNT2, B4GALNT4, B4GAT1, BABAM2, BAK1, BAMBI, BARD1, BASP1, BAZ1B, BBS2, BBS5, BCAM, BCAR3, BCAS3, BCAT1, BCCIP, BCDIN3D, BCHE, BCKDK, BCL2, BCL6, BCL7A, BCOR, BDNF, BDP1, BECN1, BEX4, BEX5, BHLHE40, BID, BIN1, BIRC2, BIRC6, BLOC1S5, BLTP3A, BLTP3B, BLVRA, BNC1, BORCS6, BPGM, BPNT1, BRAF, BRAT1, BRCA1, BRD1, BRD2, BRD8, BRD9, BRIP1, BRMS1, BRSK1, BST2, BTAF1, BTBD3, BTN2A1, BYSL, BZW1, C12orf43, C12orf56, C18orf54, C19orf44, C1QL1, C1R, C1orf216, C1orf35, C1orf52, C21orf58, C4orf46, C5orf22, C5orf34, C8orf58, C9orf78, CA9, CABLES1, CABYR, CACNB3, CACNG6, CACNG8, CAD, CALCOCO2, CALHM2, CALR, CAMK2N1, CAMK4, CAMKK2, CANT1, CAPN2, CAPRIN1, CAPZA1, CASP1, CASP4, CAST, CASTOR1, CATSPER1, CAVIN2, CAVIN3, CBFB, CBL, CBR1, CBR3, CBX5, CBY1, CCBE1, CCDC112, CCDC126, CCDC15, CCDC18, CCDC40, CCDC57, CCDC8, CCDC80, CCDC86, CCDC88A, CCL2, CCN2, CCNG1, CCNG2, CCNY, CCRL2, CCSER2, CCT6A, CD151, CD276, CD44, CD47, CD63, CD70, CDC25A, CDC42BPA, CDC42EP2, CDC42EP3, CDC7, CDC73, CDCA7L, CDH13, CDH18, CDH4, CDIN1, CDK13, CDK16, CDK17, CDK19, CDK3, CDK5RAP1, CDKN2D, CELSR3, CENPE, CENPI, CENPK, CENPL, CENPP, CENPU, CEP120, CEP128, CEP295, CEP44, CEP70, CEP72, CEP78, CEP83, CEP89, CEP97, CERS5, CFAP20DC, CFAP298, CFAP36, CFAP97, CFL1, CHAC1, CHAMP1, CHEK1, CHIC1, CHMP1A, CHRDL1, CHRNA5, CHST11, CHST14, CHST7, CIAO3, CIITA, CIP2A, CISD1, CIT, CKAP2, CKAP2L, CLASP2, CLDN10, CLDN7, CLIP1, CLMP, CLP1, CLPB, CLTA, CLTCL1, CMAS, CMIP, CMTM4, CMTR1, CNNM1, CNOT10, CNOT3, CNRIP1, CNTLN, CNTNAP3, CNTRL, COG1, COG4, COG5, COL13A1, COL3A1, COL4A1, COL5A1, COL5A2, COL6A2, COL6A3, COL7A1, COLEC10, COMT, COPRS, COQ10A, COQ4, CORO1C, COXFA4L3, CPNE2, CPNE8, CPPED1, CPQ, CPS1, CPSF1, CPT2, CPTP, CRACR2A, CREB3, CREB3L1, CREB3L2, CREBRF, CREM, CRISPLD2, CRKL, CRLF1, CRTC2, CRY1, CSNK1A1, CSRP2, CST3, CST7, CSTB, CSTF1, CSTF2T, CSTF3, CTBP2, CTBS, CTCF, CTDSP2, CTDSPL, CTDSPL2, CTSA, CTSD, CTSH, CTSL, CTSZ, CUEDC1, CUL2, CUL7, CUX1, CXCL1, CYB561, CYB561D2, CYB5R4, DAG1, DARS1, DAXX, DBNDD2, DCAF1, DCAF10, DCAF13, DCAF16, DCAF4, DCAF6, DCDC2, DCHS1, DCK, DCLK1, DCLK2, DCLRE1C, DCTD, DCTN1, DCTN2, DDX21, DDX31, DDX41, DDX50, DDX56, DDX60, DDX60L, DEK, DENND11, DENND2D, DENND4C, DENND5B, DERL3, DESI2, DFFA, DFFB, DGCR2, DGKZ, DHFR, DHRS3, DHRS7, DHTKD1, DHX15, DHX32, DHX37, DHX38, DHX8, DIAPH2, DIAPH3, DIMT1, DIPK2A, DIS3L2, DKK3, DLC1, DNA2, DNAAF9, DNAH11, DNAH14, DNAJA1, DNAJB1, DNAJB5, DNAJC11, DNAJC13, DNAJC18, DNAJC2, DNAJC6, DNAJC7, DNASE2, DNER, DNM1L, DNMBP, DNMT1, DNMT3B, DOCK1, DOCK10, DOCK2, DOCK4, DOCK5, DOCK7, DOCK9, DOK1, DOP1B, DPCD, DPF3, DPH2, DPP9, DPY19L1, DPY19L4, DRAM1, DRAP1, DRC9, DSEL, DSP, DTL, DTNB, DTX2, DUS1L, DUSP3, DUSP5, DUSP7, DVL2, DYNLRB1, DYRK3, DYSF, E2F7, E2F8, E4F1, EBI3, ECHS1, ECSIT, ECT2, EDA, EDARADD, EDC4, EDRF1, EEFSEC, EFEMP1, EFEMP2, EFHC1, EFNB2, EGFR, EGLN1, EGLN2, EHD3, EHD4, EHMT1, EIF1AD, EIF2AK1, EIF2B4, EIF3A, EIF3B, EIF3G, EIF4E, EIF4E2, EIF4G2, EIF4G3, ELK3, ELK4, ELMOD3, ELOVL2, ELOVL5, ELOVL7, ELP1, EMC1, EMC3, EMC7, EML3, EMP1, ENAH, ENDOV, ENG, ENO2, ENOSF1, ENOX2, ENTPD7, ENTR1, EOLA2, EP400, EPB41L2, EPB41L4A, EPB41L4B, EPHA2, EPHB1, EPHB2, EPHX1, EPRS1, EPS15L1, ERAL1, ERBIN, ERC2, ERCC1, ERCC2, ERCC3, ERCC6, ERCC6L2, ERI2, ERMP1, ERRFI1, ESCO1, ESCO2, ESPL1, ESRRA, ESS2, ESYT1, ESYT2, ETFA, ETS1, ETV1, EVA1A, EVA1B, EVA1C, EVI2A, EXO1, EXOC4, EXOSC10, EXT1, EYA3, EZH2, EZR, F8, FADD, FAM111B, FAM114A2, FAM120A, FAM167A, FAM171A1, FAM20C, FAM229B, FAM241A, FAM50B, FAM81A, FAM89B, FANCD2, FANCI, FANCL, FARP1, FASTKD1, FASTKD4, FASTKD5, FAT4, FBN2, FBXL13, FBXL19, FBXO11, FBXO21, FBXO22, FBXO3, FBXO34, FBXO42, FBXO45, FBXO8, FBXW8, FCSK, FDX2, FDXR, FECH, FEM1A, FER, FGF2, FGF5, FGFR1OP2, FGFRL1, FGGY, FHIP2A, FHL1, FHOD1, FHOD3, FIG4, FIGN, FIGNL1, FKBP1B, FKBP5, FKBP9, FLG, FLI1, FLNB, FMN2, FMNL2, FMNL3, FN1, FNBP1, FNBP4, FOCAD, FOS, FOSL1, FOXC1, FOXD1, FOXE1, FOXF2, FOXJ2, FOXJ3, FOXK2, FOXO3, FRMD4A, FRMD4B, FRMD5, FSD1, FSTL1, FTSJ3, FUS, FUZ, FZD7, G2E3, G3BP1, GABARAP, GABBR1, GABPA, GABRA3, GAD1, GAGE12J, GALC, GALNT11, GALNT14, GANAB, GART, GAS2L1, GAS2L3, GAS6, GATA3, GATA4, GBP1, GCFC2, GCLM, GEMIN4, GEN1, GFRA1, GGT7, GHDC, GID4, GINM1, GINS4, GIPC1, GLA, GLB1, GLCE, GLE1, GLG1, GLMN, GLMP, GLRB, GLYR1, GMEB1, GMPPB, GNA12, GNA13, GNAI1, GNAL, GNAO1, GNG12, GORAB, GORASP2, GOSR2, GPAT3, GPATCH2, GPATCH8, GPD1L, GPD2, GPR108, GPRASP2, GPSM2, GPX7, GRAMD1A, GRB10, GRB14, GREM1, GRINA, GSDME, GSE1, GSK3A, GSPT2, GSTCD, GSTP1, GTF2H1, GTF3C2, GTF3C6, GTPBP2, GTPBP3, GULP1, GXYLT1, GYPC, H2AC25, H2AJ, H4C8, H6PD, HADHB, HARS1, HARS2, HAS3, HASPIN, HAUS3, HAUS6, HAVCR1, HCFC1, HDAC3, HDGF, HDGFL3, HEATR1, HEATR5B, HECTD3, HECW2, HELQ, HENMT1, HERC4, HERC5, HES1, HEXIM1, HEYL, HIGD1A, HIGD2A, HILPDA, HIPK1, HIPK2, HLA-A, HLA-B, HLA-C, HLA-DPA1, HLA-DPB1, HLA-DRA, HLA-DRB1, HLA-DRB5, HLA-E, HM13, HMBOX1, HMGA1, HMGXB4, HMSD, HNRNPH1, HNRNPLL, HNRNPUL1, HOXA10, HOXA11, HOXA4, HOXC10, HOXC6, HP1BP3, HPS6, HRAS, HROB, HS1BP3, HSD3B7, HSPA13, HSPA4, HTATIP2, HTR7, HTRA1, HUWE1, HYAL2, HYLS1, HYOU1, ICE2, ID1, ID2, IDH3B, IER2, IER5, IFI16, IFI44, IFIT3, IFITM2, IFITM3, IFNGR2, IFRD1, IFRD2, IFT122, IFT74, IFT80, IFT81, IGF2BP3, IL10RB, IL17RC, IL1A, IL1B, IL1RAPL1, IL27RA, IL31RA, IL6, IL7R, ILF3, ILK, IMMP2L, INA, INCENP, INHBA, INO80, INPP1, INPP4B, INPP5A, INPP5B, INTS10, INTS11, INTS5, INTS6L, INTS7, IP6K1, IPO7, IPO8, IPO9, IQCK, IQGAP1, IQGAP3, IQSEC2, IRF2BP2, IRF7, IRS2, ISG15, ITCH, ITGA3, ITGA4, ITGA6, ITM2B, ITPR2, ITPR3, IVNS1ABP, JADE1, JAG2, JUN, KANSL1L, KAT7, KATNA1, KBTBD3, KBTBD6, KCNC4, KCNMA1, KCNN4, KCNQ5, KCTD12, KCTD2, KDELR2, KDELR3, KDM2B, KDM4A, KDM4C, KDM5A, KDM6B, KEAP1, KHDRBS3, KHSRP, KIAA0408, KIAA0586, KIAA1328, KIAA1549L, KIAA1958, KIDINS220, KIF13A, KIF14, KIF18B, KIF21A, KIF2A, KIF3C, KIF4B, KIF5B, KIRREL1, KIRREL2, KISS1, KLF4, KLHDC8B, KLHL15, KLHL22, KMT2C, KNL1, KNTC1, KPNA4, KPNB1, KRABD3, KRAS, KRI1, KRR1, KRT10, KRT18, KRT19, KRT34, KRT8, KTI12, KYAT1, L2HGDH, LAGE3, LAMA1, LAMC2, LANCL1, LANCL2, LARP1, LARP4, LARP7, LARS1, LARS2, LCAT, LDLRAD3, LDLRAP1, LDOC1, LEF1, LETM2, LGALS1, LGALS3BP, LHFPL6, LHPP, LIG3, LIMA1, LIMD1, LIMD2, LLGL1, LMAN2L, LMBRD2, LMTK2, LNPK, LOX, LPCAT2, LPIN1, LPIN2, LRBA, LRFN3, LRFN4, LRIG2, LRIG3, LRPAP1, LRRC20, LRRC27, LRRC37B, LRRC75B, LRRC8B, LRRC8D, LRRCC1, LRRFIP1, LRRFIP2, LRRK1, LSM14A, LTBP1, LTBR, LTO1, LTV1, LY6E, LYN, LYPD6B, LYPLA2, LYSET, LZTS2, MACIR, MACO1, MAEA, MAGEE1, MAGEH1, MAMDC2, MAMLD1, MAN1A1, MAN1B1, MAN2A1, MANEAL, MAOA, MAP1B, MAP1LC3A, MAP2K1, MAP3K4, MAP3K7, MAP4, MAP4K2, MAP4K4, MAP7D3, MAP9, MAPK14, MAPK8IP2, MARCHF6, MARCKSL1, MARK3, MASTL, MATR3, MAVS, MB21D2, MBNL2, MBTPS2, MCM10, MCM4, MCOLN1, MCPH1, MCUB, MDK, MDM4, ME1, ME2, ME3, MECOM, MECR, MED12, MED13L, MED14, MED15, MED31, MEGF6, MEIOC, MEIS2, MESD, MEST, METTL16, METTL2B, METTL3, MEX3A, MEX3B, MEX3C, MFAP1, MFHAS1, MFSD6, MGAT1, MIA, MIB1, MICAL3, MIER1, MIMS1, MKI67, MKKS, MLF1, MLH3, MLKL, MLLT1, MME, MMGT1, MMP16, MMP17, MMP2, MNMIP1, MNS1, MNT, MOCS1, MOCS3, MOK, MORC4, MORN1, MORN4, MOSPD2, MOXD1, MPHOSPH10, MPP4, MPV17, MRE11, MRGPRF, MRPL18, MRPS10, MSH3, MSH5, MSI2, MSN, MT1E, MT1F, MT1X, MTA1, MTCH1, MTHFD2L, MTMR12, MTMR4, MTNAP1, MTR, MTREX, MTX3, MXD3, MXI1, MXRA8, MYD88, MYEF2, MYH10, MYH9, MYO1B, MYO1C, MYOF, MYPN, N4BP2L2, NAA80, NABP2, NAF1, NAGK, NAGLU, NAGPA, NALCN, NALF2, NAP1L3, NARF, NAV2, NCAPD2, NCAPD3, NCBP2, NCBP3, NCKIPSD, NCLN, NCOA6, NDC1, NDRG3, NDST2, NDUFA8, NDUFS2, NDUFV3, NECAB1, NECAP2, NEIL3, NEK1, NENF, NEU1, NEU3, NF2, NFATC2IP, NFATC4, NFIB, NFKBID, NFS1, NFYA, NHERF1, NHLRC1, NIBAN1, NID1, NINL, NIPA2, NIPAL4, NIT1, NLRC5, NLRP3, NMNAT1, NMNAT2, NMT1, NNMT, NOC3L, NOCT, NOG, NOL10, NOL9, NOM1, NOP16, NPAS2, NPEPPS, NR1H2, NR1H3, NR3C1, NRDC, NREP, NSD2, NSD3, NSMAF, NSUN2, NSUN6, NT5DC1, NT5DC3, NTRK3, NUAK1, NUAK2, NUB1, NUDT14, NUP107, NUP153, NUP160, NUP188, NUP210, NUP58, NUP62, NUSAP1, NXF1, NXN, OAS2, ODAD2, ODF2, OGDH, OLFM1, OLFML3, ORC2, ORC4, OSBPL1A, OSBPL3, OSBPL5, OSBPL8, OSCAR, OSR1, OSTF1, OXR1, P2RY11, P3H2, PABIR1, PABIR3, PABPC3, PACRGL, PAF1, PAFAH1B1, PAK2, PALS2, PANK3, PAOX, PAPOLA, PAPPA, PAPSS1, PAQR3, PAQR7, PARD3, PARL, PARP11, PARP16, PARP2, PARP8, PARVA, PARVB, PASK, PAWR, PAXIP1, PAXX, PBX2, PBX3, PCDH9, PCDHB14, PCDHB5, PCDHB6, PCDHGC3, PCF11, PCNT, PCNX2, PCYOX1L, PDCD1LG2, PDE1C, PDE6B, PDGFC, PDHX, PDIA6, PDK2, PDLIM2, PDLIM7, PDP1, PDPR, PEF1, PER1, PES1, PET100, PEX1, PEX13, PEX26, PEX6, PFN1, PGAP4, PGS1, PHF10, PHF20, PHF21B, PHF3, PHF6, PHF7, PHF8, PHIP, PHKA1, PHLDA1, PHLDB2, PHLDB3, PI4KA, PI4KB, PID1, PIEZO2, PIGN, PIGS, PIP4K2A, PITX1, PJA2, PKD1, PKP4, PLAAT1, PLAAT3, PLAC8, PLCB2, PLCB3, PLCE1, PLEK2, PLEKHA5, PLEKHF2, PLEKHM1, PLEKHO2, PLGRKT, PLK4, PLP2, PLPBP, PLPP2, PLS1, PLXNB3, PMAIP1, PMF1, PMPCA, PMS1, PNKD, PNMA2, POGK, POLD3, POLG, POLL, POLM, POLQ, POLR2A, POLR3C, POLR3E, POM121, POR, POSTN, POU2F1, POU3F2, PPARD, PPHLN1, PPIC, PPID, PPIE, PPIF, PPIL4, PPM1B, PPM1H, PPP1CA, PPP1CB, PPP1R11, PPP1R12A, PPP1R13L, PPP1R15A, PPP1R15B, PPP1R16A, PPP1R26, PPP1R3C, PPP1R9A, PPP2CB, PPP2R2C, PPP2R5C, PPP3CB, PPP3R1, PPP4R1, PPP4R4, PPRC1, PPTC7, PPWD1, PQBP1, PRAME, PRCC, PRCP, PRDM4, PRDX2, PREP, PREPL, PREX1, PRIM2, PRKAA2, PRKAR1A, PRKCA, PRKCE, PRKCH, PRKCZ, PRNP, PROS1, PROSER3, PRPF18, PRPF4, PRR5, PRR5L, PRTFDC1, PSCA, PSEN2, PSMB2, PSMB5, PSMC2, PSMC3IP, PSMD5, PSMD7, PSME2, PSTPIP2, PTBP1, PTBP2, PTGES2, PTGFR, PTGIR, PTGR3, PTHLH, PTK2, PTK7, PTOV1, PTP4A2, PTPN14, PTPRA, PTPRB, PTPRF, PTPRG, PTPRH, PTPRR, PTX3, PUF60, PUS3, PUS7, PWP2, PXDN, PXDNL, PXMP4, PYCARD, PYCR3, PYGB, PYGO1, QKI, QSER1, R3HCC1L, R3HDM1, R3HDM2, RAB10, RAB27B, RAB29, RAB31, RAB34, RAB3GAP2, RAB3IL1, RAB5IF, RAB9A, RABEP1, RABGEF1, RACGAP1, RAD51AP1, RAD51B, RAD51C, RAD54B, RADX, RAE1, RALA, RAP2A, RAP2B, RAP2C, RARB, RARG, RARS1, RASGRF1, RASSF7, RB1, RBL1, RBM12, RBM15, RBM27, RBM38, RBM6, RBM7, RBPJ, RBPMS, RCAN1, RCE1, RCN3, RDH13, RECK, RFESD, RFT1, RFTN1, RFX2, RFX7, RGS4, RHBDD2, RHBDD3, RHOC, RHOT2, RILP, RILPL1, RIN2, RIN3, RIOX2, RLF, RLIG1, RLIM, RNF103, RNF145, RNF2, RNF20, RNF214, RNF41, RNF7, RNGTT, RNH1, RNMT, RNPS1, ROGDI, RPAP2, RPH3AL, RPL22, RPN1, RPP40, RPRD2, RPS6KA1, RPS6KA5, RPS6KB1, RPS6KB2, RPS6KC1, RPUSD1, RRAGD, RRN3, RRP9, RRS1, RSF1, RSRC1, RTF2, RTKN, RTKN2, RTL5, RTL8A, RTL8B, RTN4, RUNX3, RUSC1, RXYLT1, S100A2, S100PBP, S1PR1, SACS, SAFB2, SAMD3, SAMD9L, SAP30BP, SARNP, SARS2, SASS6, SAT2, SATB2, SAV1, SAXO6, SCAMP1, SCAMP3, SCAP, SCAPER, SCFD1, SCG5, SCLY, SCMH1, SCML1, SCO1, SCP2, SCPEP1, SDC4, SDHAF2, SDK1, SDR39U1, SDSL, SEC14L1, SEC23IP, SEC24B, SEC61A1, SEC61G, SEC63, SECTM1, SEH1L, SEL1L, SELENOM, SEMA3D, SEMA4C, SEMA4G, SENP1, SENP7, SEPTIN6, SERPINA1, SERPINB2, SERPINB7, SERTAD1, SERTAD2, SERTAD4, SESN2, SETD2, SETD5, SETX, SF3B1, SFMBT1, SFRP1, SGMS1, SGO2, SGSM3, SGTB, SH2B1, SH2D4A, SH2D5, SH3KBP1, SH3TC2, SH3YL1, SHISA2, SHLD2, SHOX2, SHPRH, SHQ1, SHTN1, SIK1, SIL1, SIN3A, SIRT2, SIRT5, SIX3, SIX4, SIX5, SKA1, SKA3, SKP1, SKP2, SLAIN1, SLC10A3, SLC12A9, SLC16A5, SLC17A5, SLC17A9, SLC18A3, SLC1A4, SLC20A2, SLC22A5, SLC23A2, SLC25A13, SLC25A14, SLC25A23, SLC25A24, SLC25A36, SLC25A4, SLC25A44, SLC27A1, SLC27A2, SLC27A4, SLC2A1, SLC2A3, SLC2A6, SLC30A1, SLC30A9, SLC35A4, SLC35C1, SLC35E4, SLC35F3, SLC38A1, SLC38A9, SLC39A3, SLC41A3, SLC44A2, SLC46A3, SLC52A2, SLC5A6, SLC61A1, SLC7A1, SLC7A11, SLC8A1, SLC9A6, SLC9B2, SLF1, SLF2, SLFN12, SLFN5, SLIT2, SLIT3, SLITRK6, SMAD5, SMARCA1, SMARCA2, SMARCB1, SMARCC1, SMC1A, SMC2, SMC4, SMCHD1, SMIM11, SMNDC1, SMPD4, SMYD5, SNAI2, SNAP25, SNAPC5, SNRPC, SNX15, SNX7, SOAT1, SORT1, SOWAHD, SOX13, SOX9, SP4, SPAG16, SPAG9, SPATS2L, SPECC1L, SPEN, SPIDR, SPIRE1, SPIRE2, SPMIP4, SPP1, SPR, SPRED2, SPRY2, SPRY4, SPTAN1, SPTBN1, SPTLC2, SPTSSA, SRD5A1, SREBF2, SRFBP1, SRGN, SRI, SRP68, SRPK1, SRPRA, SS18L1, SSBP2, SSBP3, SSH3, ST3GAL3, ST3GAL4, ST3GAL5, ST7, ST8SIA4, STAC, STAMBPL1, STC2, STEAP1B, STEAP3, STIL, STK17B, STK24, STK3, STK32B, STK4, STK40, STMN3, STRAP, STRBP, STX2, STYXL1, SUCO, SULT4A1, SUOX, SUZ12, SWAP70, SYMPK, SYNE2, SYNGAP1, SYNJ2BP, SYT9, SYVN1, TAF1A, TAF2, TAF4B, TAF5L, TAFAZZIN, TARBP2, TARDBP, TARS2, TARS3, TASOR2, TASP1, TATDN2, TBC1D1, TBC1D12, TBC1D15, TBC1D31, TBC1D5, TBCK, TBKBP1, TBL1X, TBX2, TCERG1, TCF12, TCF20, TCF25, TCHP, TCN2, TCOF1, TDG, TDO2, TDRD3, TDRD7, TDRKH, TENT4A, TES, TESK1, TEX10, TEX2, TEX261, TEX264, TFCP2, TFIP11, TFPI, TGFB2, TGIF1, TGM2, THBD, THOP1, THRA, THRB, THSD1, THSD4, THUMPD2, THY1, TIAM1, TICRR, TIGD1, TIGD7, TIMELESS, TIMM17A, TIMM22, TJP1, TLCD5, TM2D3, TM9SF2, TM9SF3, TMCC1, TMCC3, TMCO1, TMED7, TMEM102, TMEM11, TMEM123, TMEM132A, TMEM143, TMEM161B, TMEM200A, TMEM200B, TMEM209, TMEM231, TMEM267, TMEM41B, TMEM42, TMEM59, TMEM67, TMEM69, TMEM98, TMEM9B, TMPO, TMSB4X, TMT1B, TMTC4, TNFRSF10C, TNFRSF12A, TNFRSF14, TNFRSF1A, TNFRSF25, TNFSF12, TNFSF9, TNIP2, TNPO3, TOLLIP, TOMM34, TOP1, TOP6BL, TP53, TP53BP2, TPGS1, TPK1, TPM3, TPP2, TPR, TPRG1L, TRADD, TRAF4, TRAF7, TRAK1, TRAM1, TRAPPC9, TRDMT1, TRIAP1, TRIB2, TRIM26, TRIM27, TRIM33, TRIM4, TRIM44, TRIM59, TRIM6, TRIM69, TRIM7, TRIM8, TRIOBP, TRIP4, TRIP6, TRPC4AP, TRPS1, TSEN15, TSEN54, TSHZ1, TSKU, TSLIG3B, TSPAN13, TSPAN14, TSPAN31, TSPAN9, TSPYL1, TSPYL5, TSR3, TTC21B, TTC28, TTF1, TTF2, TTI1, TTK, TUBB6, TUBE1, TULP3, TUSC2, TUT1, TWIST1, TXNDC15, TYK2, TYMP, TYRO3, UACA, UAP1L1, UBALD2, UBAP2L, UBASH3B, UBE2G2, UBE2J2, UBE2L6, UBE2Q2, UBE3A, UBE4B, UBL7, UBN2, UBOX5, UBQLN1, UBR1, UBR7, UBXN11, UBXN7, UGGT2, UGP2, ULBP1, UPF2, UPF3A, USF1, USP10, USP13, USP22, USP32, USP34, USP35, USP38, USP54, USP6NL, UST, UTP18, UTRN, UXS1, VANGL1, VCP, VEGFA, VEGFC, VGLL3, VMA22, VOPP1, VPS18, VPS26A, VPS35L, VPS45, VPS50, VPS51, VRK3, VSTM2L, VTI1B, VWA8, WARS1, WASF2, WASHC2C, WDFY3, WDHD1, WDR24, WDR37, WDR45, WDR53, WDR54, WDR62, WDR7, WDR75, WDR76, WDR81, WDR82, WDR91, WIZ, WNT5B, WRAP73, WRN, XPNPEP1, XPO1, XPOT, XPR1, XRCC2, XRCC3, XXYLT1, XYLT2, YEATS2, YIPF1, YIPF3, YIPF5, YKT6, YTHDC1, YWHAB, YWHAG, YWHAQ, YWHAZ, ZBED11, ZBED4, ZBTB18, ZBTB26, ZBTB33, ZBTB45, ZBTB7B, ZBTB9, ZC3H10, ZC3H7A, ZC3HC1, ZCRB1, ZDHHC3, ZDHHC6, ZEB1, ZEB2, ZFAND3, ZFHX3, ZFP36L1, ZFP62, ZFYVE21, ZGPAT, ZKSCAN1, ZKSCAN8, ZMAT5, ZMPSTE24, ZNF101, ZNF112, ZNF121, ZNF133, ZNF134, ZNF138, ZNF177, ZNF184, ZNF185, ZNF195, ZNF207, ZNF225, ZNF226, ZNF248, ZNF266, ZNF268, ZNF280C, ZNF292, ZNF300, ZNF302, ZNF318, ZNF331, ZNF335, ZNF343, ZNF345, ZNF358, ZNF362, ZNF395, ZNF426, ZNF428, ZNF430, ZNF432, ZNF445, ZNF473, ZNF480, ZNF485, ZNF500, ZNF527, ZNF529, ZNF530, ZNF548, ZNF557, ZNF558, ZNF559, ZNF567, ZNF568, ZNF569, ZNF579, ZNF585B, ZNF594, ZNF609, ZNF614, ZNF615, ZNF620, ZNF622, ZNF644, ZNF654, ZNF664, ZNF668, ZNF70, ZNF700, ZNF714, ZNF721, ZNF75A, ZNF780B, ZNF800, ZNF804A, ZNF821, ZNF875, ZNHIT2, ZRANB3, ZRSR2, ZUP1, ZWILCH, ZXDB
